Paper: PMC5436462
Source: Rummagene, which extracts columns of genes from supplementary tables. Genes are given as human symbols even where the study used another organism, and not in the table's order.

Column: 12864_2017_Article_3777.nxml--Unnamed_0
Caption: pairs of genes and the P-values for testing their presence of LD in Table **6**  The maximum of r2 between all possible SNPs in top 20 significantly interacting pairs of genesC19orf70OR10A2TMEM121PSMC5COX5BTP53TG3DRPS16P5LOC100144602OR5B12TINF2DEFB4BOR2V1OR5K1HIST1H4HIFNA7
Genes (6): PLAUR, PLD4, PLA2G4A, PLA2G6, PLEKHA3, PLD6

Column: 12864_2017_Article_3777.nxml--Unnamed_1; 12864_2017_Article_3777.nxml--GENE1
Genes (14): TMEM132E, SPACA3, TMEM163, CCDC13, ASIC2, ZNF254, CCL1, NKX2-5, TMEM98, SCN2A, FNDC8, CCT6B, KRT5, ULK4

Column: 12864_2017_Article_3777.nxml--Unnamed_4; 12864_2017_Article_3777.nxml--GENE2
Genes (13): IFNA7, H4C8, COX5B, MICOS13, DEFB4B, OR10A2, PSMC5, OR5K1, TP53TG3D, TMEM121, OR2V1, TINF2, OR5B12

Column: 12864_2017_3777_MOESM2_ESM.xls-MAPKsig_pairrlt-Table_S3_A_list_of_significant_cis-trans_interactions_in_the_MAPK_pathway; 12864_2017_3777_MOESM2_ESM.xls-MAPKsig_pairrlt-Unnamed_1
Caption: of 331 significant cis-trans interactions in the MAPK signaling pathway in the Additional file **2**  A list of significant cis-trans interactions in the MAPK pathway. (XLS 114 kb)
Genes (167): PRKCB, FGF18, MTCL1, PPP5C, MAP3K20, ULK4, NLK, GNLY, RASGRP4, FGF19, PRKACB, MAPK7, TAOK1, MAP4K2, CCL18, STK32B, PPP3CA, RIMS2, CACNB3, PPP3CB, TGFB1, NFKB2, DUSP3, FGF17, PLA2G4A, ZNF426, MAP4K1, H2BC13, PLA2G4C, LHFPL7, MAPK1, FAS, MAP4K3, MAP2K5, SDK1, FLNC, TRAF2, INAFM1, HSPA1L, GNG12, FGF11, CDON, PMEPA1, PLA2G4D, HRAS, PRSS54, IKBKB, TFEC, MKNK1, CRK, NTF4, KRAS, HSPB1, CACNG2, RRAS2, MECOM, CCDC163, TIGD2, JMJD7-PLA2G4B, GADD45G, C15orf62, NTRK2, TNF, MAPK9, FGF21, TAOK3, CACNA1A, CDC42, MAP3K5, HSPA6, RHEBL1, CACNA1I, PLCE1, MAP4K4, MAPKAPK3, BRAF, DUSP4, PTPRR, RAP1A, TMEM163, MAPK12, CACNA1B, TGFB3, RPS6KA5, PMM2, CPNE4, MAX, RPL36, SCAPER, MAPK14, EGFR, CACNA2D4, DUSP1, PDGFA, NR4A1, CACNA1D, IL1R1, PRUNE2, MAPK8IP3, MAP2K4, MAP3K13, FGF4, SOS1, PLGLB1, PPM1F, PDGFRB, SHANK2, PRKCA, SLC4A4, SIGLEC15, MAP3K2, PRKACG, UBL5, PSMC5, ATF2, TIMM8B, MAPK8, CACNB2, RASGRF1, DAXX, MAPK11, PLS1, RELB, MAP3K8, MAP3K6, IL1B, PPP1R35, NFATC3, RASA2, TMEM116, FASLG, DUSP6, FGF2, PAK2, SRGAP1, PLA2G4E, TGFBR2, RASGRF2, CACNA1H, ATP5MGL, H2AC7, SORBS2, CD14, HSPA1B, SUMO4, ARRB1, POLD4, TRAF6, TAB1, RELA, PTPRN2, PLA2G4B, TLR3, MAP3K11, SOS2, DACH1, RASGRP3, COL4A2, RHBDL3, DUSP16, GNA12, UGT2A3, CDC25B, NFATC1, ELK4, EPHB6, RASGRP2

Column: 12864_2017_3777_MOESM2_ESM.xls-MAPKsig_pairrlt-Unnamed_4
Caption: of 331 significant cis-trans interactions in the MAPK signaling pathway in the Additional file **2**  A list of significant cis-trans interactions in the MAPK pathway. (XLS 114 kb)
Genes (256): RAC2, MAP2K4, NLK, NGF, AKT3, ARRB1, IL1R2, CACNG1, TRAF6, FGF14, FGF6, MAP3K11, PPP3R2, MAP2K1, PRKCG, CACNB1, MTRES1, CAPNS2, MAPK7, MAP3K6, ELK4, HSPA6, EGFR, KRTAP9-1, NFATC1, AADACL3, HSPA2, FGF12, HSPA8, BDNF, CACNA2D4, TGFB1, CACNA1H, ECSIT, LCE3E, RPS6KA4, DUSP6, FGF22, PTPN5, MECOM, IFNA7, CHUK, PTPN7, DUSP3, CACNA2D2, PAK1, TNF, RASGRP4, CCL4L1, RASGRF2, CIMAP1B, CACNG6, DUSP10, FLNC, FGF23, PDGFRB, SLC35G6, HMX3, JMJD7-PLA2G4B, MAPK10, CACNA1B, MAPK14, PLA2G4D, SPRR2G, CACNG3, GADD45B, TNFRSF1A, IL1R1, CACNA2D3, CACNA2D1, RELB, MC5R, KRAS, DUSP16, MAP4K2, FGF17, MYC, MAP3K8, GSC, MAPK8, FGF1, RPS6KA2, H2BC13, MAPK8IP1, FGF8, CACNG4, FGF9, DUSP4, PLA2G4A, MAP2K3, DAXX, PRKCB, FGF20, SOS2, PPP3CC, PRKACG, CRK, AKT1, ANXA2R, PLA2G4F, RAPGEF2, NTRK1, CACNG8, MIEN1, RRAS2, MAP3K2, RAC1, MAP4K3, BRAF, IMP3, CACNA1G, HOXC10, PTPRR, FGF5, MAPKAPK3, CYBC1, MAP3K5, CD14, PLA2G4B, MAP2K2, RASGRF1, RELA, CRKL, CDC25B, MAPK8IP3, ANKRD23, NR4A1, NAXE, KRTAP5-11, ADA, CDC42, MAP3K1, PDGFRA, OR8K5, RAP1A, MAP3K7, MAPKAPK5, EGF, GNG12, MRAS, ATF2, PPP3R1, RASGRP3, MAPT, POLD4, CCR10, TGFBR2, MAPK12, PRAMEF20, FOXC2, FGF3, MAPK1, FGFR3, PRKACA, CACNA1C, PPM1B, PLA2G4C, TRAF2, CACNA1D, RAP1B, TGFBR1, TAB2, MAPK3, PSMC5, PRKACB, CACNG7, ARRB2, TAB1, FGFR1, NRAS, DUSP5, CDCA3, TAOK3, PPP3CB, RAF1, ALYREF, CFAP119, CACNB2, DDIT3, PPP3CA, NTRK2, MAX, TGFB3, RASGRP2, FAS, RPS6KA1, MAP4K1, STK4, CACNG2, PPP5C, MAP2K5, MKNK2, FGF4, HSPA1B, RRAS, HSPA1A, TP53, FGFR4, NFKB1, RPS6KA5, RPL9, MEF2C, PDGFB, SEMG2, FGFR2, MAP4K4, HSPB1, RASA2, FAM180B, CASP3, SOS1, TAOK1, FGF18, FGF7, MAPK8IP2, MAP3K3, FGF11, ORMDL2, ABCB6, MAPK13, GNA12, C15orf62, NFATC3, HINT2, RASA1, CXCL10, GRB2, CACNA1A, MAP2K7, IL1B, PDGFA, RASGRP1, HRAS, PAK2, ABHD14A-ACY1, DUSP8, CACNB4, CACNB3, STK3, MKNK1, IL1A, CPT1B, ATF4, IKBKB, MAP3K12, CACNG5, FGF10, PLA2G4E, CACNA1I, FGF2, CACNA1E, DUSP7, ARL6IP4, MAP3K13, MAP3K20, JUN

Column: 12864_2017_3777_MOESM1_ESM.xls-Sheet1-Table_S1_Summary_statistics_of_genetic_variants_in_the_five_genes
Caption: We generated **1**  Summary statistics of genetic variants in the five genes. (XLS 25 kb)
Genes (5): ETV7, IRAK3, KMT5B, HPS4, ACSS3
